Paper: PMC11925540
Source: Rummagene, which extracts columns of genes from supplementary tables. Genes are given as human symbols even where the study used another organism, and not in the table's order.

Column: mmc1.docx-12-Proliferative_Capacity
Genes (5): CD4 CD8A PDCD1 IL7R CD27

Column: mmc1.docx-12-Exhaustion
Genes (5): CD8A LAG3 PDCD1 HAVCR2 CD4
